Paper: PMC10896006
Source: Rummagene, which extracts columns of genes from supplementary tables. Genes are given as human symbols even where the study used another organism, and not in the table's order.

Column: jciinsight-8-174546-s020.pdf-1-Gene
Genes (19): CHIA, MUC6, LGR5, TFF1, LIPF, AQP5, PGC, CD44, CDKN1C, ATP4A, TFF2, SP5, HPRT1, PTPRC, AXIN2, ACTB, MUC5AC, SOX9, TNFRSF19

Column: jciinsight-8-174546-s020.pdf-4-LGR5
Genes (12): TNFRSF19, MUC6, MUC5AC, CDKN1C, AQP5, AXIN2, PGC, TFF1, SP5, CD44, TFF2, LIPF

Column: jciinsight-8-174546-s021.xlsx-Figure_4A_-_Seq_-_Germline-RefSeq_Genes_105v2_NCBI
Genes (274): BCOR, NTRK1, JAK1, CDK6, PIK3R2, KEAP1, ABRAXAS1, NSD2, BCR, CYLD, SMC1A, FAS, BAP1, ATR, TCF3, TENT5C, ERBB3, SRC, BCL2, MFSD11, XRCC3, STK11, CIC, MAP3K14, MPL, DICER1, SMARCA4, PALB2, PMS1, ALK, DNMT3A, CDKN2B, NF1, TET2, PTPN11, BRIP1, PIK3CA, EP300, NFE2L2, CEBPA, GNAQ, CALR, ARAF, ROS1, MEN1, NOTCH2, BRAF, AXIN1, FANCD2, SMAD2, VHL, FGFR4, INHBA, ARID1B, IGF1R, SMARCB1, SOX9, JAK3, MCL1, NKX2-1, RAD50, FOXL2, ARID2, FANCG, CRLF2, MET, HNF1A, CD79B, TGFBR2, MAP3K1, CBL, MYCN, MRE11, ARID1A, FLT4, ATM, XPO1, PTEN, ERBB4, PDGFRA, TSC1, IDH1, CDK12, CTCF, CCND1, PPM1D, TNFRSF14, RUNX1, HOXB13, CSF1R, NTRK3, GREM1, PMS2, BCL6, SMAD4, KMT2C, PRSS1, CSF3R, NOTCH3, SDHB, MYD88, NTRK2, CBLB, CDKN2C, KIT, PRKDC, PTCH1, ATRX, PAK3, BLM, GATA3, AMER1, FGFR1, JAK2, BRCA1, IL7R, AXIN2, TSHR, FLCN, CHEK2, MAP2K2, FGFR3, BCORL1, AURKB, HRAS, CD79A, PBRM1, KMT2B, RIT1, XRCC2, FLT3, EED, ACVR1B, MDM4, SETBP1, DOT1L, U2AF1, FANCA, IDH2, RAD21, KRAS, SMO, ABL1, ZNF217, ASXL1, KAT6A, PRKAR1A, ESR1, POLE, WT1, FGFR2, ERBB2, AURKA, ZRSR2, B2M, TMED1, EXO1, MYC, CD274, FUBP1, NPM1, PDGFRB, RB1, EPHA5, CHEK1, CDC73, FANCC, NRAS, PIM1, AKT1, FANCF, TSC2, FBXW7, GNAS, TERT, BTK, RAF1, DAXX, NOTCH1, APC, MAP2K4, AURKC, AKT3, FH, TNFAIP3, TP53, CDKN2A, MUTYH, GRIN2A, SF3B1, DNM2, CREBBP, KMT2A, PAX5, GNA11, CCNE1, IKZF3, MAPK1, STAT3, MITF, EZH2, ETV6, MSH6, MDM2, RAC1, H3C2, CBLC, SUZ12, TAL1, CUX1, KDR, CDH1, MYCL, SUFU, FGF6, AKT2, RET, PHF6, EGLN1, KMT2D, SETD2, PPP2R1A, CTNNB1, BIRC3, NSD1, SRSF2, AR, PRDM1, SMC3, GATA1, EGFR, CXCR4, RHOA, FANCE, HGF, MED12, GATA2, IRF4, CDK4, GALNT12, LRP1B, STAG2, U2AF2, ID3, PLCG1, EPHA3, ERG, NF2, MLH1, CCND3, H3-3A, DDR2, MSH2, NFKBIA, KDM6A, IKZF1, RHEB, PIK3R1, FGF4, BCL2L1, POLD1, CTNNA1, TRAF3, HSP90AA1, KDM5C, RAD51, RNF43, CARD11, GEN1, BRCA2, SPOP, EPAS1, MTOR, MAP2K1

Column: jciinsight-8-174546-s021.xlsx-Figure_4A_-_Seq_-_Germline-Ensembl_Genes_75v2_Ensembl
Genes (262): PPP2R1A, FH, MDM4, DDR2, EED, AR, EPHA3, RHEB, EPAS1, BCOR, RB1, MYCL, GALNT12, PHF6, FGF6, PRDM1, PAK3, FLT4, TCF3, TERT, PRSS1, FUBP1, PLCG1, ABL1, HOXB13, FGFR2, CREBBP, NTRK2, FANCA, PTCH1, JAK3, NDUFB2, H3-3A, XRCC2, DAXX, ATRX, HSP90AA1, LRP1B, VHL, BTK, TAL1, ERBB2, AXIN1, HGF, ZRSR2, KRAS, TNFAIP3, ASXL1, FLT3, BCORL1, AKT2, CBL, EXO1, IKZF1, CYLD, TENT5C, CTNNB1, GNA11, KAT6A, EGLN1, ESR1, BRCA1, NTRK3, ABRAXAS1, PRKDC, IGF1R, BAP1, TP53, SF3B1, ARID1A, ZNF217, POLD1, CSF3R, U2AF1, PIK3CA, ARID2, CARD11, CDKN2C, GATA3, JAK1, TET2, MAP2K1, CCND1, PRKAR1A, AKT3, MPL, STAG2, NOTCH2, NOTCH3, KMT2A, PIK3R1, SUFU, FAS, ROS1, FANCG, POLE, NF1, KMT2B, PTEN, FANCE, XRCC3, CD79B, CALR, KDM6A, ERBB3, CCNE1, TSHR, GATA1, PDGFRB, EP300, ALK, RAD50, MYCN, MET, TSC1, CD274, MAP3K14, IDH2, MRE11, SMO, WT1, EZH2, SETBP1, PIK3R2, MAPK1, PMS1, PBRM1, NRAS, DOT1L, SRC, STK11, PAX5, MDM2, CCND3, NSD2, GATA2, AURKC, MSH6, SUZ12, APC, MAP3K1, KMT2C, PTPN11, NPM1, ATR, BCL2L1, KMT2D, KDR, SMAD2, SDHB, SMC3, ACVR1B, CDK4, AMER1, BCR, CSF1R, CDK6, BRAF, MAP2K2, ATM, SMARCB1, FANCC, FGFR3, TRAF3, MUTYH, HRAS, NFE2L2, ARID1B, FGFR1, CBLB, TNFRSF14, SPOP, ARAF, RUNX1, AKT1, TSC2, MTOR, BLM, RAD51, GNAQ, CDH1, MYC, CIC, SETD2, CD79A, NOTCH1, RIT1, FOXL2, GREM1, BRIP1, DNM2, RAF1, AURKA, AXIN2, CRLF2, EGFR, DICER1, DNMT3A, XPO1, PIM1, NSD1, CTNNA1, U2AF2, FGF4, PMS2, CHEK1, CXCR4, JAK2, ERBB4, MYD88, IL7R, TGFBR2, EPHA5, BCL2, MITF, GNAS, MED12, PDGFRA, KDM5C, PALB2, CDC73, NF2, RAD21, FBXW7, MSH2, MEN1, RET, STAT3, IRF4, CDK12, ETV6, FGFR4, GRIN2A, KEAP1, CTCF, SMAD4, ERG, FANCF, CUX1, CBLC, HNF1A, NTRK1, PPM1D, KIT, BRCA2, FANCD2, MAP2K4, CHEK2, MCL1, AURKB, SMARCA4, B2M, BIRC3, SMC1A, NFKBIA, MLH1, RHOA, ID3, IKZF3, H3C2, IDH1, RAC1

Column: jciinsight-8-174546-s021.xlsx-Figure_4A_-_Seq_-_Germline-Unnamed_459
Genes (108): ESR1, LRP1B, GATA2, PIK3R2, SETBP1, EED, AURKA, EP300, MEN1, PLCG1, CREBBP, XRCC3, HSP90AA1, CDH1, FANCA, CDKN2A, FANCG, AKT1, PTCH1, KIT, CUX1, ETV6, SOX9, MAPK1, EPAS1, ATR, HNF1A, CSF1R, MSH6, NF1, PRSS1, KRAS, ATM, SMO, JAK3, MSH2, GATA3, PDGFRB, JAK1, TNFAIP3, EGFR, BCR, BCL6, PMS2, STAG2, EPHA3, CIC, GNA11, KAT6A, ZRSR2, CBLC, CRLF2, SF3B1, NFKBIA, APC, IDH1, RNF43, ERBB2, CARD11, MTOR, FANCF, CEBPA, PIK3CA, FANCE, ARID1B, NOTCH2, SMARCB1, KDR, CCND3, TENT5C, BRAF, KDM6A, TET2, VHL, EXO1, AXIN2, KMT2C, FGF4, AXIN1, IL7R, IKZF3, IGF1R, TSC1, JAK2, FH, GRIN2A, RAD21, RB1, BAP1, GALNT12, PTEN, EPHA5, MUTYH, ALK, TGFBR2, EGLN1, FGF6, MAP2K1, MLH1, MET, FLT3, CTNNA1, PDGFRA, CD79B, U2AF2, KEAP1, ABRAXAS1, PAX5

Column: jciinsight-8-174546-s021.xlsx-Figure_4A_-_Seq_-_LoH-RefSeq_Genes_105v2_NCBI
Genes (83): CHEK2, BLM, PDGFRB, IKZF1, BIRC3, NSD1, EZH2, AURKA, ERBB4, ABL1, STAG2, IDH2, TET2, TCF3, EGFR, CDKN2A, CDK4, BCL6, ASXL1, SMC1A, GATA3, EGLN1, MLH1, PIK3R1, MSH2, CRLF2, IRF4, PDGFRA, RAC1, EXO1, BRCA1, NOTCH1, CSF1R, SUZ12, XPO1, PMS2, CARD11, ERBB3, BRIP1, SMO, FLT4, EPAS1, ACVR1B, LRP1B, CUX1, GNAS, ETV6, NF1, GEN1, BCL2L1, MSH6, POLE, BCOR, RET, KMT2B, JAK2, ARAF, ATM, NOTCH3, ARID1A, ALK, PBRM1, PAK3, AURKC, KDM5C, TENT5C, TERT, EED, KAT6A, KMT2D, DNMT3A, ATR, TP53, KRAS, ERBB2, NPM1, CSF3R, GNAQ, HRAS, MED12, TNFAIP3, IGF1R, FANCD2

Column: jciinsight-8-174546-s021.xlsx-Figure_4A_-_Seq_-_LoH-Ensembl_Genes_75v2_Ensembl
Genes (76): TNFAIP3, ARID1A, POLE, CSF3R, IRF4, HRAS, KMT2B, FANCD2, CARD11, MED12, CUX1, ATR, XPO1, ERBB3, TCF3, PDGFRB, PIK3R1, PAK3, ASXL1, EXO1, PMS2, TENT5C, SMC1A, FLT4, IDH2, RAC1, KDM5C, BIRC3, LRP1B, AURKC, CSF1R, ARAF, ALK, EZH2, STAG2, AURKA, CHEK2, SUZ12, EGLN1, TET2, KAT6A, PBRM1, EED, GATA3, MLH1, IGF1R, CRLF2, BCL2L1, NOTCH3, GNAQ, ETV6, SMO, TP53, RET, EPAS1, TERT, MSH6, BRCA1, ERBB4, CDK4, JAK2, ABL1, MSH2, ACVR1B, NSD1, NPM1, DNMT3A, KMT2D, GNAS, NOTCH1, BCOR, ERBB2, IKZF1, BRIP1, NF1, BLM

Column: jciinsight-8-174546-s021.xlsx-Figure_4A_-_Seq_-_Somatic-RefSeq_Genes_105v2_NCBI
Genes (73): CBLC, MAPK1, SETD2, STAT3, CREBBP, EPAS1, CUX1, CRLF2, TENT5C, BCR, CD79A, NPM1, XPO1, APC, KMT2C, BRCA1, JAK2, FANCD2, RB1, DDR2, FLT4, RAD50, PAK3, BCOR, BCORL1, CDH1, GATA2, ARID1A, GNAQ, PRKDC, FBXW7, ARID1B, MAP2K4, SF3B1, MEN1, CSF1R, SMAD4, AR, NOTCH2, FGFR1, GATA3, PTCH1, MSH2, MDM2, FGFR4, MTOR, NTRK3, SMC3, AKT1, BLM, STK11, NOTCH1, ATM, SMARCB1, RHOA, DOT1L, MITF, BRCA2, EP300, NF1, CARD11, AURKC, MLH1, MED12, ERG, NOTCH3, PMS1, SMARCA4, RIT1, BRIP1, IGF1R, KMT2A, ZRSR2

Column: jciinsight-8-174546-s021.xlsx-Figure_4A_-_Seq_-_Somatic-Ensembl_Genes_75v2_Ensembl
Genes (72): ARID1B, FANCD2, STAT3, ZRSR2, PMS1, ERG, NOTCH1, PAK3, AURKC, MSH2, BCR, MDM2, NOTCH3, FGFR1, SETD2, IGF1R, MAPK1, KMT2A, GATA2, TENT5C, SMAD4, MSH6, BCORL1, MITF, FBXW7, DDR2, CDH1, RB1, PRKDC, EPAS1, MLH1, SF3B1, GNAQ, GATA3, EP300, DOT1L, ARID1A, SMARCA4, NOTCH2, SMC3, BRIP1, CARD11, MEN1, MTOR, XPO1, AKT1, PTCH1, CD79A, AR, FLT4, CRLF2, RHOA, STK11, RAD50, BCOR, BRCA2, CREBBP, APC, KMT2C, CUX1, SMARCB1, CBLC, BLM, MAP2K4, NTRK3, BRCA1, NF1, FGFR4, NPM1, CSF1R, RIT1, MED12

Column: jciinsight-8-174546-s021.xlsx-Figure_S5E-Unnamed_0
Genes (13): TFF1, SP5, AQP5, AXIN2, MUC6, LGR5, LIPF, CDKN1C, CD44, PGC, TNFRSF19, MUC5AC, TFF2
